Gene lists read by software from the paper's tables and supplementary files (Rummagene). Names were converted to human gene symbols, whatever the organism studied; row order is not kept.

Genes (15): CYP1A1, CYP1A2, CYP1B1, CYP2E1, EPHX1, ERCC1, GSTA4, GSTM1, GSTM3, GSTP1, NAT1, NAT2, OGG1, XPA, XRCC1
Column: v1.xml-Table_I-Gene_Symbol

Genes (7): CYP1B1, EPHX1, ERCC1, GSTM3, NAT1, NAT2, OGG1
Column: v1.xml-Table_V-Gene

Paper: PMC3371277
